Paper: PMC5751267
Gene lists read by software from the paper's tables and supplementary files (Rummagene). Names were converted to human gene symbols, whatever the organism studied; row order is not kept.

Column: ijms-18-02665.nxml--Gene
Caption: Italy, as previously described [62]. The primers used for amplification are listed in the **Table 2**  Primer sequences used for real time reverse transcription/polymerase chain reactionAQP1ReverseAQP2AQP3AQP4AQP5AQP6AQP7AQP8AQP9AQP10AQP11
Genes (11): AQP1 AQP10 AQP11 AQP2 AQP3 AQP4 AQP5 AQP6 AQP7 AQP8 AQP9
